Paper: PMC8770743
Source: Rummagene, which extracts columns of genes from supplementary tables. Genes are given as human symbols even where the study used another organism, and not in the table's order.

Column: Table2.XLS-Sheet1-Unnamed_2
Caption: Click here for additional data file
Genes (160): AAGAB, ADAMTS1, ADCY9, AJUBA, AK5, ALYREF, AP2S1, ARHGAP18, ATF3, AURKAIP1, BCKDK, BGN, BIN3, C1orf198, C4B, CALD1, CARMIL1, CCM2, CD44, CDC26, CHCHD10, CNN1, CNN2, CNN3, COL12A1, COL6A3, COLEC12, CRYAB, CTSL, CWC27, CYP51A1, DCN, DDR2, DDX39A, DNAJC14, DNAJC25-GNG10, DNM1, EDIL3, EIF4A3, ENAH, FAM162B, FAP, FAS, FKBP9, FSTL1, FZD6, GALNT6, GCFC2, GJA1, GNG11, GPNMB, GREM1, HMGB2, HMOX1, HSD17B11, HSPG2, IFITM2, ITGA2, ITIH3, KRT6B, LAYN, LMCD1, LOXL2, LPIN1, MAGOH, MAPKAPK3, MED23, MED28, MEX3B, MFGE8, MFSD8, MMP2, MMP3, MPDZ, MRPS26, MSMO1, MVD, MYO18A, NCKIPSD, NPC1, NPTN, NPTX1, NSRP1, OAT, ODR4, PALLD, PDGFRA, PIK3R2, PIP4P1, PKIG, PLD3, PLEKHF1, PPT1, PRKCD, PRKCE, PRSS23, PSMB5, PTBP3, PUM2, RAB3D, RAD9A, RBM3, RDH10, RIF1, RIN1, RNF185, RPL29, RPL7L1, RPS8, RSRC2, RTN4IP1, RYBP, SARAF, SDSL, SERPINE2, SERPINH1, SESN2, SLC3A2, SLC6A6, SNRNP27, SNX13, SOAT1, SOD2, SPARC, SPATS2, SPECC1, SRPK1, SRPK2, SRSF3, STARD7, SUB1, SYNPO2, TGFBI, TGFBR1, THEM6, TM7SF3, TMED3, TMEM192, TMEM263, TMPO, TNNI3, TPM1, TRIM16, TRIM2, TRIM26, TSC22D3, TTYH3, TXNDC11, UBE2F, UBXN6, UCK2, UTP14A, VAMP2, VARS2, VEGFC, VPS26C, VSIR, WDR46, ZBTB21, ZRANB2
